Gene lists read by software from the paper's tables and supplementary files (Rummagene). Names were converted to human gene symbols, whatever the organism studied; row order is not kept.

Genes (59): ALDH2 APOE ARID4A ATXN2 BMAL1 CCM2 CDH13 CFDP1 CORO1C CORO6 CST3 DAB2IP EDN1 EMP1 FADS1 FBRSL1 FBXL20 FES FN1 FNDC3B HECTD4 HIVEP2 HTRA1 ING1 JCAD KCTD10 LDLR LNX1 MAP1B MAT2A MERTK MORF4L1 NBEAL1 NCOA6 NEDD9 NRP1 PBX2 PECAM1 PHACTR1 PLCG2 PPM1G PRDM16 QRICH1 R3HDM2 RAI1 RAPGEF2 RNF213 SF3A3 SKI SORBS2 SPRED2 STAG1 THSD7A TMEM106B TRPM7 TSHZ2 UNC5B VAMP8 ZBTB46
Column: 42255_2022_674_MOESM9_ESM.xlsx-Fig_7a-Variant_and_risk_allele
Caption: **Source data**  Statistical source data

Genes (9): BMAL1 CFDP1 HIVEP2 IL16 PTPN11 SPATA13 TANC2 TCF7L2 TGFB2
Column: 42255_2022_674_MOESM9_ESM.xlsx-Fig_7b-Variant_and_risk_allele
Caption: **Source data**  Statistical source data

Genes (8): BAZ1B CDKN1A FADS1 HERPUD1 PPM1G SUGP1 TRIB1 ZPR1
Column: 42255_2022_674_MOESM9_ESM.xlsx-Fig_7c-Variant_and_risk_allele
Caption: **Source data**  Statistical source data

Genes (25): ALDH2 ATP2B1 ATXN2 CAPZA1 CDH13 EBF1 ERAP1 FES GUCY1A1 INSR IRF6 MCC MOB3C NFATC2 NPR3 NUP160 PLCB2 PODXL PTPRJ RNF213 SLC4A7 TBX3 ULK4 YES1 ZBTB10
Column: 42255_2022_674_MOESM9_ESM.xlsx-Fig_7e-Variant_and_risk_allele
Caption: **Source data**  Statistical source data

Genes (20): ALDH2 CDH13 DDHD2 FBRSL1 HECTD4 IGFBP3 KDM4A MYO1D NBEAL1 PBRM1 PHACTR1 PODXL PRDM16 PSMC3 RNF213 SBF2 TBX3 ULK4 USP8 YWHAE
Column: 42255_2022_674_MOESM9_ESM.xlsx-Fig_7f-Variant_and_risk_allele
Caption: **Source data**  Statistical source data

Genes (8): ADH7 HECTD4 IGFBP3 NOS3 NPNT PDE3A PTPRJ ULK4
Column: 42255_2022_674_MOESM9_ESM.xlsx-Fig_7g-Variant_and_risk_allele
Caption: **Source data**  Statistical source data

Genes (33): AMPD3 ATP2B1 ATXN2 CDH13 CDKAL1 CERS5 ENSA ERAP1 FGD4 HFE LCORL MAP3K1 MCC NBEAL1 NOS3 PHACTR1 PLCB3 PLEKHG1 PLXNB2 PSMC3 SBF2 SLC4A7 STN1 STXBP5 TBX3 TNKS TRIM65 ULK4 USP8 WBP1L YES1 YWHAE ZNF318
Column: 42255_2022_674_MOESM9_ESM.xlsx-Fig_7h-Variant_and_risk_allele
Caption: **Source data**  Statistical source data

Genes (42): ADH7 AMPD3 ARHGAP31 ARHGEF12 ATP2B1 CAPZA1 CDH13 CERS5 ERAP1 FGD5 FURIN GSE1 HFE IGFBP3 INPP5A KLHL24 LCORL MCC MTCH2 NBEAL1 NCOR2 NOS3 NUMB PBRM1 PGPEP1 PHACTR1 PLCB3 PLCD3 PLEKHG1 PTPRJ RIT1 RPTOR SEMA7A SOS2 SWAP70 TBX3 UGCG ULK4 USP8 WBP1L YWHAE ZNF318
Column: 42255_2022_674_MOESM9_ESM.xlsx-Fig_7i-Variant_and_risk_allele
Caption: **Source data**  Statistical source data

Genes (42): ALKBH8 ATP2B1 BAZ1B BNIP1 CAV2 CDK6 CDKN2C CERT1 COX7A2L CRYBG1 FUNDC2 HERPUD1 HTRA1 ILF3 KCNN3 KLF12 LHFPL2 LPCAT2 MBTPS1 NBEAL1 NIN NOS3 PARK7 PBXIP1 PCCA PHACTR1 PLCG1 POC5 PRKG1 PRPF8 PRRC2A RALGAPA2 SIK3 SLC44A2 SMARCA4 SP3 SUGP1 TBC1D1 TSPAN9 ULK4 ZC3HC1 ZCCHC8
Column: 42255_2022_674_MOESM9_ESM.xlsx-Fig_7j-Variant_and_risk_allele
Caption: **Source data**  Statistical source data

Genes (8): COX6A1 HLF NFIA PLEC SYNE1 THRA TMEM258 ZBTB20
Column: 42255_2022_674_MOESM9_ESM.xlsx-Fig_7l-Variant_and_risk_allele
Caption: **Source data**  Statistical source data

Paper: PMC9684070
